Gene lists read by software from the paper's tables and supplementary files (Rummagene). Names were converted to human gene symbols, whatever the organism studied; row order is not kept.

Genes (7): CYP1A2, CYP2C19, CYP2C9, CYP2D6, CYP3A4, CYP3A5, GAPDH
Column: BMRI2022-3228738.nxml--Gene_name
Caption: qPCR MasterMix kit after adding the primer of the target gene as given in **Table 1**  The primer sequencesCYP1A2CYP2C9CYP2C19CYP2D6CYP3A5CYP3A4GAPDH

Paper: PMC9584658
